Paper: PMC5356787
Gene lists read by software from the paper's tables and supplementary files (Rummagene). Names were converted to human gene symbols, whatever the organism studied; row order is not kept.

Column: oncotarget-08-2141.nxml--Gene
Caption: oncogenes and tumor association suppressor genes identified in the previous studies, including p53 [40], p**1**  Application of key genes and their ratios of mutation or expressingP53EGFRVEGFRHER2NOTCH1PI3K/Akt/mTORRAS/RAF/MEK/ERKJAK/STAT3CDKN2A
Genes (6): NOTCH1, EGFR, KDR, ERBB2, TP53, CDKN2A
